Gene lists read by software from the paper's tables and supplementary files (Rummagene). Names were converted to human gene symbols, whatever the organism studied; row order is not kept.

Genes (1448): PSMA1, CNTN3, SUSD2, ANKRD54, DCXR, LAIR1, SERPINB5, DCTN2, SELPLG, CARHSP1, CCL8, CPB1, CNTNAP2, THBS4, CA9, SCARF2, CRH, CCL27, ARSA, TXNDC15, FLI1, HAVCR2, GPA33, PSME2, FSTL3, VNN2, THBS2, PDGFB, LIFR, CA13, DCTN1, MSTN, GGT5, APRT, NSFL1C, CD1C, NCR1, ART3, INPP1, ADA2, LSM1, TNFRSF8, TJAP1, CPA2, ESM1, CALCA, CC2D1A, CCL19, ACTA2, CASP1, APOH, TST, GPC1, KYNU, CA6, MME, CHL1, LRRN1, CD40, PTPRM, ST3GAL1, ANGPT2, CSF2RA, CCDC80, IPCEF1, CXCL11, RBP2, FCRL2, NPPC, FRZB, STIP1, RCOR1, TCL1B, CCL25, LYAR, PDGFA, AHCY, FABP5, HEXIM1, REG1A, F3, ENO1, TREM2, MEPE, CXCL14, CEACAM1, UXS1, CA2, GLRX, GFRA3, VASN, XRCC4, CHMP1A, PSIP1, SIT1, HDGF, ENPP7, VEGFD, CASP8, REG4, GHRL, PIGR, SAMD9L, SEMA4D, TRIAP1, SETMAR, TGM2, USO1, CLIP2, PRCP, AXL, PAEP, STX16, LAMP2, CCL28, HPGDS, ADH4, RWDD1, PROC, ADAM22, TNFRSF19, OLR1, GZMH, YTHDF3, CCL21, FST, FOLR2, KITLG, NRP2, HYOU1, ACP5, CLEC4A, AIFM1, IQGAP2, TRAF2, FXYD5, MED18, CLPP, FOLR1, ERBB2, CA11, CRTAM, CXCL13, PSRC1, IKBKG, FOLR3, NUB1, OGN, NRTN, CDH17, GNE, NPTN, BAMBI, DLK1, IL7R, RGMB, P4HB, CKAP4, CREG1, PPCDC, S100A12, MATN3, CTSV, CD300LF, TIA1, NXPH1, IRAK4, RARRES1, CCL11, CD27, SULT1A1, SCRN1, CASP2, AGR3, SORCS2, CCL13, SCGB1A1, PPP3R1, APOM, CXCL3, CD200, TFPI2, HTRA2, IL34, MOG, DARS1, CD8A, PPM1A, GCNT1, PRKRA, CRIP2, PILRA, PLAT, SH2B3, SERPINE1, ATXN10, KIRREL2, JAM2, CSTB, DAG1, FGF5, THOP1, TNFRSF14, CRELD2, EPHX2, SFTPA1, ASGR1, PRKAR1A, CD4, NCK2, AMY2A, LGALS9, PPP1R12A, OMD, AGRP, HPCAL1, IFNLR1, PLIN3, TPMT, ATP6V1D, PLXNB2, PON2, PARP1, LEFTY2, SLC16A1, CDHR1, OGFR, COL4A1, NOTCH1, CDC27, TNFRSF11A, KRT18, PODXL, WFDC12, PVR, TMPRSS5, LGALS3, F7, THPO, ANXA10, RSPO1, VASH1, FCGR2B, CTRB1, FABP9, C2CD2L, CPA1, CXCL9, PADI4, TBC1D17, CXCL16, MAP3K5, SNAP23, ARTN, CEP43, TNFRSF13C, CEP164, MPI, AIF1, PLPBP, SKAP2, ROBO1, CDC37, NAAA, FASLG, IL12B, AGRN, F2R, SIGLEC15, CST3, TACSTD2, SLITRK6, CNPY4, MEGF9, STXBP3, ENG, EIF5A, GCG, MZT1, OXT, SF3B4, PSG1, RHOC, ACVRL1, NPTXR, CRACR2A, WFDC2, GSTP1, SERPINA12, DDAH1, FGFR2, IL33, CIAPIN1, APBB1IP, SDC1, DTX3, CD209, TNFSF11, CHAC2, CTSC, IGFBP6, HNMT, OBP2B, NECTIN4, CALB1, MMP7, EPHA1, IL15, VSIR, MIA, ATOX1, GPR37, DPEP1, AGER, TSPAN1, DCBLD2, PBLD, PXN, SIRT5, CPXM1, IGFBP1, LAMP3, CDSN, METAP2, RP2, CEP85, CTSD, CES2, DRAXIN, IL18, CD70, DUOX2, STK4, BST1, HK2, TNFRSF10A, PLAU, S100P, DKKL1, ALPP, PDCD6, C1QA, ANXA3, LY6D, TGFB1, IL2RB, VSTM1, SPINK6, LAT2, CLEC10A, SIRT2, MMP3, KCNIP4, LTBR, PTPN1, LGMN, CD244, CD48, APEX1, PPP1R2, MAP2K6, CCL22, ICAM5, TMPRSS15, ANG, JCHAIN, HSP90B1, VTA1, FCRL1, LAMA4, PLA2G4A, ITGAV, IGFBPL1, CBLN4, FABP4, SIGLEC7, C19orf12, CD59, ANGPTL1, CDH3, IL4R, SORT1, S100A4, LRPAP1, NOS3, VAMP5, LCN2, TIMD4, EPO, NPTX1, MPIG6B, ADA, SNX9, CD5, CRISP2, CLEC7A, SCG3, ADAMTS13, KLRB1, TNFRSF13B, GOPC, TNNI3, IL24, DNER, FURIN, SH2D1A, SCARA5, MLN, FLRT2, LGALS1, CCL18, NRP1, CCL3, GDF2, SLC39A5, IL32, MYO9B, FABP2, CD84, PRELP, EIF4EBP1, SLC39A14, EIF4B, RUVBL1, IL6, DNAJB8, LACTB2, CD99, DDR1, MSRA, PPIB, FMR1, VIM, GZMA, KLB, CCN1, TRIM21, CFC1, MSMB, SCARF1, GSTA3, FLT4, AXIN1, AREG, ICAM2, ENPP5, CA12, TNFRSF21, CLC, TSLP, NT5E, IFNL1, IL33R, IL22RA1, DSG3, TBC1D5, SPON2, TIGAR, TNC, CPE, CXCL12, GALNT10, ASAH2, XPNPEP2, WWP2, SIRPB1, SEPTIN9, REN, BST2, VWF, GLT8D2, NCAM1, SULT2A1, CES1, NFATC1, MIF, TNFSF10, GP2, AOC3, DNPH1, OPTC, SPINK1, USP8, SEMA4C, EGLN1, SSC4D, TSHB, PLA2G15, MMP12, CLUL1, NCLN, IGF1R, BANK1, WIF1, RETN, TP53, PEBP1, FCGR3B, NFATC3, LRIG1, FGF23, EPHA2, CNTN4, MNDA, VAT1, MDGA1, PTK7, ACP6, PNPT1, MPO, ZBTB16, PTH1R, TXNRD1, DAPP1, MFAP5, SERPINA9, CD2AP, CD46, REG3A, CLEC4C, ECE1, TGFBR3, LEP, TNFRSF10B, ZBTB17, CCT5, ATF2, DUSP3, SMPDL3A, ROR1, IVD, LYN, SMAD1, ITGB7, SPARC, ACTN4, HMOX2, GZMB, GPKOW, PDGFRA, LYPD1, SLITRK2, CLEC1B, TNFRSF1A, SESTD1, CLEC11A, IDS, ANXA5, AHSP, GUSB, MAPT, CRX, BOC, FGR, IGFBP3, WARS1, PNLIPRP2, CGREF1, CRHBP, AMBN, SCGB3A2, SOST, IKZF2, CBLIF, IMPA1, ABHD14B, KRT14, CD302, EGF, THY1, ADCYAP1R1, PM20D1, CCN3, NRCAM, PRSS8, RET, IL7, FOXO3, PVALB, ARHGAP25, ST6GAL1, MERTK, LAYN, DPT, ADGRG1, CD274, ADGRG2, MARCO, CSF1, HSD11B1, UBAC1, CA3, PLTP, ANXA4, PTPN6, CD300C, COL6A3, LTA, ADAM23, IL2, CDKN1A, WASF3, SUGT1, IL36R, VPS53, MMP13, ARSB, SNAP29, CNTN1, AKT1S1, BPIFB1, TNFSF12, ICAM4, COPE, PLA2G10, FLT1, DCN, DGKZ, CD83, FAP, XG, HYAL1, DSG2, TPT1, F11R, STX4, TGFBI, AARSD1, LILRA2, GBP4, ITGAM, PFKFB2, GH2, EDAR, IL10RB, SPINT2, CPVL, EFEMP1, PDCD1LG2, CES3, HARS1, AZU1, CNDP1, TGFA, KYAT1, TNFSF13B, LPO, AMFR, COLEC12, WASF1, BGN, GLO1, CD276, KLK14, GDNF, QPCT, IL3RA, MEP1B, IL10, CTSL, GAS6, CXCL5, ADAM15, WAS, MTPN, PAG1, UMOD, MPHOSPH8, FCER2, HAVCR1, GMPR, PCDH17, IL11, PLXDC1, ACAN, IL1A, RASA1, CD163, DSC2, NDUFS6, HSPB6, PPP1R9B, FKBP4, SERPINB8, B4GALT1, CLTA, PLA2G7, L1CAM, DRG2, ANGPTL2, PTX3, CAPG, NPY, CR2, TNFSF13, CCL15, CD34, TBCB, LXN, EGFL7, PFDN2, CTSO, FCRLB, TNXB, CTF1, CD6, RGS8, LGALS8, AMY2B, PTN, FCRL6, ITGB1BP2, RNASE3, VPS37A, IL20RA, CRNN, HSPA1A, SIGLEC1, CHEK2, SOD2, PLA2G2A, KIR2DL3, TLR3, PRTG, IL1R1, EPS8L2, CLEC4D, TPPP3, CLSPN, SOD1, EPCAM, IL13RA1, CEACAM3, IL20, STK11, IL5RA, SELE, NPM1, VEGFA, GGA1, FCN2, RASSF2, ANPEP, ITIH3, SSB, TRIM5, DBI, C1QTNF1, CCL17, MANF, ACAA1, PROK1, MAD1L1, IL17C, NCS1, KEL, CTRC, YES1, NBN, ERP44, CNTN5, FOSB, SPINT1, RAB37, INPPL1, PRDX3, CLEC6A, SCARB2, AGR2, MFGE8, TNFRSF10C, CXADR, EFNA1, FADD, TDRKH, PCSK9, NOMO1, APP, TARBP2, PLXNB3, FES, IL10RA, ITGB1, THBD, AMBP, KLK12, RAB6A, TIMP4, ITM2A, SMOC1, HS6ST1, CD207, GKN1, IL18RAP, AMIGO2, RBP5, SERPINA11, CXCL8, ACOX1, EPHB6, IL2RA, DPP7, LTBP2, CCL7, MYOC, ENTPD5, SERPINB1, KLK8, LHPP, TGFBR2, METAP1, WFIKKN2, PAMR1, ERBB3, LAP3, COMP, PRL, GP6, TNFSF14, TMSB10, PTEN, CGA, PHOSPHO1, CCL14, TFPI, PQBP1, TNFRSF1B, HLA-DRA, COX5B, TFF3, FBP1, COL9A1, RTN4R, PPME1, VMO1, CLMP, TYRO3, SLAMF1, CCL16, CDHR2, HLA-E, ANGPTL4, TP53INP1, KIFBP, TPP1, NUCB2, TEK, FOXO1, LEPR, NINJ1, GBP2, LRP1, PRSS2, MZB1, MAVS, CDHR5, DIABLO, BTN3A2, ULBP2, CST5, LRRC25, GSTA1, QDPR, CNPY2, VCAM1, LILRB2, MAGED1, KLK13, PTGDS, MGLL, ICAM1, MANSC1, SRPK2, CRIM1, PLIN1, SPP1, ICAM3, PDLIM7, LTBP3, CTSB, PECAM1, MAEA, ATP6AP2, KRT5, KLK4, FLT3LG, GRN, NADK, NECTIN2, DAB2, SDC4, MRPL46, EGFR, SIRPA, IL17F, LAIR2, ARHGAP1, STC1, CLSTN1, GFOD2, CD109, FGFBP1, PRTN3, PDGFRB, IL16, PTPRS, PLXNA4, CD177, MDK, ADGRB3, MET, KRT19, PLA2G1B, NT5C3A, FKBP7, MILR1, CD74, NTRK2, HAGH, PEAR1, TAFA5, COL1A1, MMP9, STX6, MAX, CDKN2D, VSTM2L, NTF4, PCDH1, PI3, PGF, PRSS27, PMVK, F9, HAO1, LTO1, SIGLEC6, ANGPT1, FETUB, MESD, BIN2, RABEPK, HCLS1, NUDT5, BAX, CX3CL1, GOLM2, IL12RB1, ADAMTS15, DFFA, DPP10, LY75, ELOA, MCAM, MAP4K5, TFF1, EPHB4, LILRA5, IL17A, LIF, NUDC, GP1BA, CASP10, CEACAM8, CA1, CTSZ, TCN2, MMP10, TFRC, PODXL2, SCAMP3, DLL1, ITGA6, IL17RB, SEMA3F, ILKAP, SMOC2, MFAP3, CDCP1, FCRL5, CPPED1, DKK1, SEZ6L, OSM, PRDX1, GPC5, VEGFC, ARNT, STX8, FUS, FGF21, CHI3L1, EPHA10, IFNG, GLB1, CLEC5A, RILP, NELL1, ENO2, SCP2, EBAG9, CRIPTO, GNLY, IGFBP7, CHIT1, AFP, PRDX5, PAK4, FHIT, SERPINB6, TNR, WFIKKN1, SSC5D, NBL1, CLEC4G, BLVRB, SPARCL1, SMARCA2, CCN2, FIS1, RARRES2, TPSAB1, GLOD4, IL6R, ICOSLG, IL5, PRTFDC1, CAMKK1, SRP14, ANGPTL7, CCL4, TXNDC5, CDH2, SKAP1, FCAR, NDRG1, SPOCK1, TIMP1, CHGB, CEBPB, SUMF2, GH1, NEFL, LPL, RABGAP1L, CA14, MCFD2, EFNA4, ITGA5, ESAM, TNFRSF12A, OMG, SPINK4, MITD1, SELP, IDUA, AKR1C4, RSPO3, EREG, FAS, SEZ6L2, IL19, CD164, GFER, DPY30, IL13, BIRC2, DBNL, GFRA1, CXCL17, IL17RA, IGFBP2, SLAMF7, MVK, RAD23B, TACC3, DOK2, CCL20, ALDH3A1, LTA4H, PDCD5, KAZALD1, OSMR, ADAMTS8, NUDT2, PAPPA, CDH15, CD63, NPPB, PTPRF, CTSF, FAM3B, CDON, ADGRE2, CD300LG, POLR2F, CLPS, IL18R1, DNMBP, FGF2, GDF15, RIGI, CD22, LBP, DCTN6, BAG3, ODAM, SFTPD, BCAM, PARK7, AMN, PRKCQ, SNCG, FKBP5, IL4, LSP1, FABP6, IL17D, ITGB1BP1, ADM, BTC, AKT3, CDH5, TINAGL1, CNST, CD99L2, VCAN, STAT5B, FUCA1, IL1B, HSPG2, ACY1, CELA3A, S100A16, IL6ST, VWC2, TREML2, CD69, CNTN2, FEN1, CTSS, SMAD5, DNAJB1, DPP4, ING1, B4GAT1, BMP6, CD93, EZR, LYPD3, IL1R2, PDP1, IGFBP4, TCL1A, CTSH, DSG4, LY96, VSIG4, PTPRN2, WNT9A, REG1B, CXCL1, GYS1, NFASC, MUC13, CPM, ADAMTS16, SEMA7A, KLK11, CCL2, PCOLCE, GHRHR, SCG2, ISLR2, RNF41, BCR, ANGPTL3, GFRA2, HGF, SRC, ATP6V1F, C2, GALNT7, ADAM8, CLEC14A, DNAJA2, RRM2, FCGR2A, GALNT3, MASP1, CA4, GSAP, TNFRSF9, HEBP1, RTBDN, SPON1, SPINK5, LHB, CALB2, MEGF10, MAPK9, STC2, PKLR, CRKL, TBC1D23, CD79B, GAL, PGLYRP1, GRPEL1, SFRP1, LGALS4, MB, SLAMF6, PADI2, VTCN1, RANGAP1, MGMT, NELL2, NID1, MSR1, TIMP3, SLAMF8, NMNAT1, TIE1, ALCAM, HNRNPK, COL18A1, TBL1X, SIGLEC9, CA5A, ANXA11, DKK3, IL1RN, ACE2, PPY, ATG4A, FXN, AOC1, METAP1D, DDC, GGH, CRLF1, HS3ST3B1, FCRL3, GRAP2, OSCAR, EIF4G1, LYPD8, ENPP2, NID2, CETN2, VWA1, ATP5PO, TNFRSF4, CALCOCO1, CCS, CCN4, IFNGR1, CXCL6, LDLR, TNFAIP8, SLIT2, ISM1, PSME1, MUC16, BCL2L11, DKK4, ARHGEF12, PON3, PRDX6, CD38, CD33, ENTPD6, CHRDL2, DECR1, CANT1, TNFRSF6B, PTS, RBKS, BACH1, CCL23, RNASET2, PAM, NME3, COMT, STAMBP, LY9, IRAG2, CCL24, RELT, ENAH, CORO1A, PSMD9, SIGLEC10, CD200R1, CD160, FAM3C, PILRB, TNF, IL18BP, CCN5, SORD, SLC27A4, CD14, DPEP2, KDR, HGS, FYB1, LILRB1, DPP6, HBEGF, CEACAM5, CXCL10, KIT, CST7, BRK1, CD28, ARID4B, CLSTN2, ITGB2, NPDC1, PRKAB1, NCF2, ICA1, FLT3, IGSF8, EDA2R, RAB6B, CASP3, NTRK3, KLK6, ITGB5, CST6, CLEC1A, LRP11, SCGN, LAG3, GUCA2A, MATN2, SMPD1, MSLN, FABP1, KIR3DL1, SPRY2, SCLY, LILRB4, NCAN, BCAN, RRM2B, NOS1, CHRDL1, AK1, BAG6, LPCAT2, KLK10, NAMPT, ALDH1A1, BAIAP2, IDI2, GGT1, HBQ1, STK24, JUN, TNFRSF11B, CD55, IGF2R, ERBIN, XCL1, IRAK1, CRTAC1, PSMG3, PIK3IP1, GRK5, ITGB6, ARG1, CEP20, EDIL3, PDCD1, BLMH, SFTPA2, CERT1, IL15RA, KLRD1, DCTPP1, ITGA11, AGXT, GALNT2, ENTPD2, SIAE, IL1RAP, CDNF, PREB, LAT, RGMA, AKR1B1, CD40LG, CDH1, TXLNA, MMP1, FKBP1B, LILRB5, PDGFC, CDH6, NFKBIE, APLP1, INHBC, TBCC, CRADD, SUSD1, MMP8, NGF, ABL1, NTF3, CCL26, SIGLEC5, ATP5IF1, CD300E, BSG, LBR, FGF19, CEACAM21, SERPINB9, TFF2, KLK1, CD58, PIK3AP1, CCL5, GFAP, BID, NCAM2, HMBS, BTN2A1, SCARB1, IFNGR2, ROBO2, IGSF3, CRHR1, PLAUR, FUT8, FMNL1, TANK, CSF3, SHMT1, ERBB4, C4BPB, NOTCH3, BMP4, PSPN
Column: 40364_2023_448_MOESM5_ESM.xlsx-full_npx_output-protein
Caption: Additional file 5: Table 3. Individual NPX values for all analytes and samples

Genes (8): LHB, SPINK6, CD302, LPL, CCL5, AGR2, PDGFRA, CLEC4C
Column: 40364_2023_Article_448.nxml--Gene
Caption: was determined by Proximal Extension Assay (PEA, Olink Explore 1536). Data was obtained on 1**4**  Proteins with decreased expression in NPC1 CSFCLEC4CLHBSPINK6PDGFRALPLCD302CCL5AGR2

Paper: PMC9887810
